Paper: PMC8105337
Gene lists read by software from the paper's tables and supplementary files (Rummagene). Names were converted to human gene symbols, whatever the organism studied; row order is not kept.

Column: 41467_2021_22804_MOESM6_ESM.xlsx-Highly_expressed_genes_for_t_11-Table_3_2_Highly_expressed_genes_for_t_11_14
Caption: 4a, b, while expression of non-plasma cells largely cluster by cell types (Supplementary Fig. **3**)  Supplementary Data 3
Genes (96): ACBD3, ACTR2, AFTPH, AHCYL1, AIDA, ANP32E, ARHGAP30, ARID1A, ARID4B, ASH1L, BCL11A, BIRC6, CDK11A, CDK11B, CEBPZ, CEP350, CTSS, DDX1, DPM3, EFCAB14, EIF2B4, EPB41, EPRS1, ERO1B, EVI5, FSAF1, GALNT2, GON4L, HNRNPR, HNRNPU, HP1BP3, IARS2, ITSN2, JAK1, JUN, KIAA0040, KPNA6, MACF1, MAN1A2, MDM4, MIA3, MIER1, MTR, NRDC, NUCKS1, PABPC4, PARP1, PCYOX1, PHACTR4, PKN2, POU2F1, PRDM2, PREPL, PRPF38B, PRRC2C, PSMB4, PSME4, PTP4A2, PUM1, RALGPS2, RASGRP3, RBBP4, RC3H1, RERE, RHOQ, RNPC3, RSBN1, RSRP1, S100PBP, SDCCAG8, SFPQ, SH3GLB1, SLC8A1, SNRNP27, SPEN, SPTBN1, SRRM1, SRSF11, SRSF4, SUCO, SWT1, SYF2, SYNC, THRAP3, TPR, TSLIG1, TSTD1, TUT4, USP34, USP48, WASF2, YIPF4, ZC3H11A, ZNF644, ZNHIT6, ZRANB2

Column: 41467_2021_22804_MOESM9_ESM.xlsx-Signaling-Target
Caption: suspensions were stained with two panels of metal-conjugated antibodies as listed in Supplementary Data **6**  Supplementary Data 6
Genes (21): CD14, CD163, CD19, CD34, CD38, CD4, CD69, CEACAM8, CXCR4, FCRL5, HLA-DQA1, IL10RA, IL17RA, ITGB3, PTPRC, SDC1, STAT1, STAT3, TFRC, TNFRSF13B, TNFRSF17

Column: 41467_2021_22804_MOESM9_ESM.xlsx-Cytokine-Target
Caption: suspensions were stained with two panels of metal-conjugated antibodies as listed in Supplementary Data **6**  Supplementary Data 6
Genes (23): CD14, CD163, CD19, CD34, CD38, CD4, CD69, CEACAM8, CXCR4, HLA-DQA1, IL10, IL10RA, IL17A, IL17RA, IL32, IL6, ITGB3, PTPRC, SDC1, STAT1, TFRC, TNFRSF13B, TNFRSF17

Column: 41467_2021_22804_MOESM8_ESM.xlsx-58408-Unnamed_4
Caption: cell type and tumor clonal composition change over time and focus here on Patients **5**  Supplementary Data 5
Genes (71): ADCY10, ADGB, AGAP4, AGBL1, ALDH3A2, ANKRD62, APOE, ARHGEF5, ASTN1, ATPAF1, BCLAF1, CFAP46, CFH, CNTN6, COL14A1, COL16A1, COL5A3, CPEB2, CSMD1, CSTF3, DYNC1H1, FRMD1, GLG1, GLRA3, GNAO1, GPR179, GSE1, H1-4, HEATR1, IFNL2, KIR3DL1, LCT, LRRC8C, MMP17, MUC3A, MUC4, MYOF, NEDD4, NEIL3, NLRP7, NOTCH1, NRG1, OR2V2, OR4D5, OR8D1, PCDHB11, PDYN, PLEKHG3, PTPRB, RASAL2, RBM33, RFPL1, RFPL3, RUNX1T1, SDHA, SEMA5A, SIGLEC10, SIT1, SLIT3, SVIL, SYNGAP1, TAS2R30, TDRD6, TMEM132A, TNN, TOP2A, TRA2A, UCHL5, YIF1A, ZNF217, ZNF644

Column: 41467_2021_22804_MOESM8_ESM.xlsx-27522-Unnamed_5
Caption: cell type and tumor clonal composition change over time and focus here on Patients **5**  Supplementary Data 5
Genes (69): ACAT1, AGXT, ARAP2, ATAD2B, BRD2, C7, CCDC88B, CEACAM19, CLPTM1L, COA6, CSMD1, CYP2C9, DIS3, DMXL1, DND1, DROSHA, DTX1, ERICH6, EVPL, FAP, FBXW10B, FOLH1, FOXD4L1, GPR32, HAP1, HBS1L, IGFN1, KCNJ12, KMT2D, KRTAP10-2, KRTAP4-6, LILRB2, LRP1B, LY6K, MARCO, MEIS1, MKRN3, MLIP, MMP17, MUC3A, MUC4, MYLK3, NIPBL, NRAS, NUTM2B, OR2L3, OR2M7, PBX3, PCDHA6, PCDHA8, PCDHB2, PEX12, PHLPP1, PNPLA2, POTEJ, PRKD2, RET, SMG1, SOCS6, SYNM, SYVN1, THBS4, TMEM132D, TP53, TP63, TPH1, XRN1, YBX1, ZEB1
